Paper: PMC6215148
Gene lists read by software from the paper's tables and supplementary files (Rummagene). Names were converted to human gene symbols, whatever the organism studied; row order is not kept.

Column: mmc5.docx-0-Gene
Caption: Suppl Table4
Genes (5): HPRT1 YWHAZ BAX BCL2 TP53
